Paper: PMC8425324
Gene lists read by software from the paper's tables and supplementary files (Rummagene). Names were converted to human gene symbols, whatever the organism studied; row order is not kept.

Column: fncel-15-710129.nxml--Unnamed_0
Caption: database for protein–protein interactions, including direct physical interaction and indirect functional correlation between proteins (**Table 5**)  Comprehensive score of interactions between differential expressed peptidesENSG00000224916SHBGDEFA1BENPEPFBLN1PVRL1IGFBP7MFAP4
Genes (5): CAP1 IGFBP7 FBLN1 AMBP ADIPOQ

Column: fncel-15-710129.nxml--Unnamed_1
Genes (7): IGFBP7 ENPEP DEFA1B MFAP4 FBLN1 NECTIN1 SHBG
